Paper: PMC11305260 (part 2 of 2)
Gene lists read by software from the paper's tables and supplementary files (Rummagene). Names were converted to human gene symbols, whatever the organism studied; row order is not kept.

Column: mmc4.xlsx-candidate_transporter-ensembleid
Genes (1735): LRRC8E NUP205 PEX1 SCNN1A SLC25A33 SLC25A45 GABRA2 FXN SLC29A3 EVA1A ATL2 RABAC1 TMC1 SLC9A1 BACE1 STIMATE CDC20 RYR2 ATP13A4 DPP6 AP1B1 VPS35L P2RX5 CAMP SLC22A1 ANO7 SLC13A4 NPC1L1 ZACN ATP8B1 KPNA6 SERINC3 GJB3 SLC25A43 CMTM4 CCNB2 KPNA4 NUP188 ANK1 BPI RPN2 SNAP25 YIPF2 ABCC11 ANO9 RAMP2 SCN9A TMEM234 SNAPIN EXOC8 ANKRD50 FAM8A1 RALBP1 IPO7 SLC25A6 ZDHHC17 SLC6A20 TJP1 UPK2 STARD7 FGFRL1 SLC25A51 CLCC1 TRPC3 TOMM40 GOLGA7 NUP37 KPNA5 HTR3A LAPTM5 VPS29 KCNJ8 RHCE TMEM176B KPNA3 SLC5A7 BRINP1 ATP1A2 VTI1B CTNND1 ATG16L1 SLC8A3 BNIP3L SLCO2A1 OXA1L PRRT2 GRIA1 ATP6V0A1 CCDC47 SLC44A4 ANO5 PLP2 NR1H4 COX5A CHP1 SLC13A1 KCNF1 FKBP1A TMEM178A CD53 SCN4A MCOLN3 GABRG2 CDC37 KCNC1 VAPB LMAN1 ATP6V1B2 STX17 SLC7A2 SEC61G TMEM50A CATSPER3 MFN1 SLC6A15 XPO7 RYR1 CNR2 GSDMC KLRK1 INAFM1 CALB2 VPS35 GPER1 TMEM147 DNAJB12 CMTM7 SPNS1 SEC31A TMEM139 SPRN ARRB1 SLC4A2 ANO3 HLA-A ABCG5 NKAIN2 TMEM70 BEST2 SLC29A4 PTCH2 SLC35F3 NEK7 SLC46A3 SLC23A1 OST4 GIPR FXYD6 SEC62 PXMP4 SLC15A2 MAGOH CTNS FGFR1 SLC43A3 DDOST CNGA3 KCNAB1 CALHM2 CMTM5 VAMP1 SLC27A1 CD74 PTAFR RANBP17 SLC11A2 SYT1 SMDT1 SLC15A3 KPNA2 NUP133 SLC27A3 ATP6V1B1 AP2A1 TAS1R1 ANK2 TRIM72 AP2B1 PGR GOPC CACNA1C GSDME SLC6A16 TRPM7 CATSPERB SLC35D1 COX18 MPC1 CXADR TMX1 SORT1 SLC7A9 ANO10 TMEM41B ABCB8 RHD SLC51B SLC16A9 TSPAN12 NALCN NUP93 PGAP2 SLC15A4 ARRB2 EIF5A ABCC9 GET1 CNR1 TMEM39A HCN2 LRRC8A ZMPSTE24 MIGA2 CACNA2D3 SLCO1B1 PRNP MFSD12 SARAF ZFYVE27 ADGRL3 RABGEF1 MBOAT4 PLN AP4B1 DAD1 GABRA3 ZDHHC20 GABRR1 GPR39 ERVW-1 B2M NPTX1 SLC7A8 SLC35F5 GRIN1 WLS NUP42 TMEM150A SLC17A4 SIAH1 LYPD6B SLC25A13 KCNN3 HBB NOX4 TMEM132E PKD1L3 SLC4A11 COX4I1 ABCF2 SLC20A2 SLC30A3 SLC26A4 SLC18A3 SLC2A14 SLC4A10 DERL2 SLC66A1 MCM3AP NPHS1 TMEM91 CLIC2 UPK3B KCNQ1 SLC35E2B SLC16A8 TRAM1L1 NEMP1 PNOC PMP22 SLC26A3 TIRAP TP53 VMA12 NUP160 TENM1 TSPO2 SLC9D1 CUTC IL1R1 TMTC3 WFS1 CLCA4 NPLOC4 ADIPOR1 UCP2 HBA1 LRP1 WASHC2A SLC2A12 ATP6AP2 C5AR1 MBOAT7 DYSF JPH2 KCNS3 APH1B TAS2R38 SLC16A7 SLC35A5 SLC16A5 TMEM59 ATP2B2 SLC20A1 S100A16 SCAMP3 CYBA COX7A1 GSDMB KCNQ4 MIA2 GSG1L CLDN5 ABCC1 SLC10A2 AP2M1 SLC23A2 SLC1A4 FGF2 SLC1A5 NPTN TMEM237 ATP6V1C2 KCNJ6 RNPS1 ATG13 CLIC3 ABCC6 PLTP PAQR8 AHCYL1 TRPM5 HEPH CLIC5 SLC27A2 SLC9A7 SPNS2 KCNA2 AGER EXOC7 CETP LBP AQP6 KCNMB2 SLC22A17 TMEM25 UNC93B1 ATG3 SLC31A2 P2RY1 ACIN1 PANX2 S1PR1 GNAS TMEM64 SLC6A6 SLC19A3 TRPM8 ITPR1 PEX26 SLC25A32 SLC9A3 LRRTM4 ITGA6 SLC27A6 EI24 GJB4 COX8A KCNIP3 CA9 SCNN1G CACNA1I NEK6 SLC18A1 SLC10A7 PORCN SLC22A3 SLC25A11 BSG TMEM163 KCNMB3 SLC7A3 VPS26B F2RL1 KCNIP4 NETO2 TMED2 INSIG2 CD81 ABCB11 NEK9 ITGBL1 HTR2B BRINP2 ITGAV PEX10 ABCA5 SLC2A11 STX3 SLC41A2 SRP9 DCP1A C1QBP LETM1 TMEM150B SLC2A4 SLC25A21 SLC44A3 SNCA PANX1 SLC6A3 SLC39A9 GABRB2 SENP2 S100A1 SFXN4 ORAI1 LRRTM1 GRINA CACNA2D1 ACBD5 TNPO2 TMEM17 MTNR1A SLC6A14 SLC13A2 SLC8B1 STX19 XK SLC7A14 SLC25A25 SLC35E1 TSPAN9 TMX3 SLC37A3 SLC25A28 SLC16A12 ATG14 S100A10 SLC38A3 CACNG7 CELSR1 SLC28A1 SLC4A7 SMO MRS2 SLC9B1 TLR2 SLC15A1 SLC12A9 RFT1 APP UGCG TMEM18 SLC35G1 CLNS1A HPCA SLC25A26 AQP2 CHRNG SLC9A2 TMEM208 SLC7A5 OR51E2 FLNC BAX STXBP1 KCNK6 ITM2B YIPF3 TMEM230 SLC16A2 TMEM175 EMC1 EXOC4 LRRC8C ADGRB2 TMEM38B GCGR PJVK SLC6A1 OXTR KCNJ11 DLG4 KCNMB1 TMUB1 ERLIN2 GSDMA SLC6A9 SLC52A3 SLC2A10 TMED3 ABCE1 SMIM1 CCDC22 ABCB6 HEY2 SLC9C1 ATP1B3 EIF4A3 ERO1A NUP50 STRA6 SLC25A38 TMEM205 ATP10A CYGB KCNH3 ZDHHC9 ANXA6 TAS2R19 TRPC1 SLC68A1 APLNR ERBB4 KCNK17 TMEM223 CDC50B AP1S1 ATP7A SLC49A4 SLC39A3 KCNJ4 CHRNB2 SLC35A4 CACNG8 JPH3 MACF1 IGF2R ABCC10 GRAMD1B PRAF2 ALCAM NHERF2 ATP6V1G1 CASC3 P2RY2 CATSPERE VAMP8 NSF BNIP3 ADRB1 AQP7 NDC1 SLC45A2 NUP155 NPR2 ANXA1 PEX16 ADGRE5 CACNA1F ANKH MX2 NUP210 APAF1 KIDINS220 PENK ASPH EMC4 EXOC3 SLC45A1 TSPAN7 AQP9 SLC9A9 BCAP29 CHRNE FXYD5 SLC49A3 SYP KCNN4 NKAIN4 ESYT3 AQP1 SLC27A5 ACTN2 PGC GSDMD PKD1L1 P2RX7 SLC39A2 SLC30A8 CLTRN MTCH2 TM6SF2 PLSCR4 KCNIP1 UFD1 SHISA9 IRAG2 ADAMTS1 SLC2A5 KCNK3 TMEM126B DLG1 SUN2 LRRC59 CD36 ANXA11 SLC7A4 SLCO5A1 SLC34A2 GUCY2D ABCB10 NIPAL4 PREB ATP11A UNC80 ADAM11 KCNV2 FLNB RAMP3 TMEM9 BASP1 NLGN1 SLC5A2 TMEM63C CROT GPR156 BCL2L11 AP4E1 LNPK TMEM184B CLCA1 MAGT1 POM121C NUP88 LPAR2 ATP1A1 SLC43A1 SLC8A2 SLC5A8 VAPA ATP13A1 SLC38A11 GLRB ATP7B SLC7A7 TMEM60 SLC6A12 TMEM204 ATG9A WDR83OS SLC19A1 TMEM33 AMIGO1 CDK1 PHAX KCNJ5 SLC44A2 MS4A10 SLC6A8 GLIPR1 SLC39A8 CATSPERG TMEM119 CLCN7 ATL3 IL1A NPR1 TM4SF5 SAMM50 S100B GPR143 DNM2 SLC5A9 CD14 ATP6V0D1 ERLIN1 PON1 RHBG COX16 TMEM74 STT3A PEX7 SLC22A31 ERLN CLCN1 SLC25A15 WASHC2C KCNN1 CSE1L SLC30A1 KCNJ10 BDKRB2 LINGO1 PDCD6 MS4A1 PEX3 MPEG1 SLCO1B3 DAG1 KCNC3 NR1I2 XPO1 SRRM1 XKR8 GET3 LHFPL4 SLC25A17 EMC3 TMEM47 EMC6 NOX1 CD9 OS9 KCNS2 IPO9 MEP1B TMEM258 SPNS3 CACNB4 ATP1A3 ATG5 ABCA7 SLC71A1 NKAIN3 CAMLG SLC38A12 SCAMP1 CNIH2 NCOA7 FZD1 NIPA1 CALHM6 EIF5A2 POM121 ABCG2 SLC25A22 CLN6 LAMP1 NRSN2 ST14 TMEM203 EXOC6 UPK1A MYOF SLC35D3 P2RY12 SLC35B4 NGB FXYD7 SLC26A9 TMEM263 MLKL NMUR1 NR5A2 TM4SF4 SRP72 SLC25A20 KIF5B NUP62 NUP58 APBA1 OMA1 STEAP1 LMBRD1 SLC4A9 SCN2A TMCO1 SUN1 SDHB SLC22A5 PTCH1 EMC7 SSTR3 NUP107 SLC25A48 SLC12A2 EPHB4 P2RX4 PEX14 SLCO4C1 CNNM3 SLC38A6 GJA5 TRPV2 TMEM179 SLC25A10 TRAM2 LRRC8B P2RX3 SLC67A2 UBE2D2 TNFAIP2 LYVE1 SLC7A10 WASHC4 XPOT RAB7A SIGMAR1 NHERF1 TENM2 TMEM120A RAMP1 TSPAN15 GAP43 ATG16L2 SLC14A1 ZDHHC13 GRIK5 VPS26A ABCF1 KCNMA1 NCLN TMEM101 SLC5A3 CIB1 SLC12A4 ENTREP2 MS4A14 SLC28A3 CLTA DUOX2 TMBIM1 ARRDC3 DMD MRGPRF BCL2L2-PABPN1 PEX19 MIA3 KCNJ3 SLC5A6 SLC47A2 CD47 SLC39A1 RANGAP1 IMMT TMEM63B C6 BEST3 MFSD2A SCAMP5 TMEM184A PRKCB SLC2A1 SLC40A1 SLC4A8 TMEM255B SCAMP4 CAV1 TEPSIN SLC6A4 MLC1 TM4SF19 YWHAZ SV2C CNGB1 SLC25A37 SLC7A11 CD151 TM4SF20 SLC9A6 NLGN2 TLR4 STEAP3 ADRB2 ADGRB3 SLC4A5 HSPA5 SLC26A2 MRLN SLC36A4 FXYD3 TAPBP SLC39A7 MCFD2 TBC1D1 STEAP4 KCNJ13 GJA3 NUP54 MFSD2B SLC10A4 SLC16A6 FXYD2 CLDN23 C1QTNF9 EIF5AL1 RANBP2 GUCY2C TMPRSS2 AP1M1 ENY2 SLC25A44 AKAP5 VPS13A SLC24A1 ORAI3 KCNK9 KCNJ12 STIM1 PROM1 ABCC3 SPPL2A TMEM106B PITPNM1 TFR2 TMEM192 SLC25A24 SLC39A5 SLC5A11 CALCA NEDD4 SLC2A6 XPO5 GPR137B TRPA1 SPAST GNB1 SLC24A4 CEPT1 SIDT1 TSPAN18 CHRNA10 SIAH2 SLC13A3 CNTN2 ITGA1 ABCC2 PEX13 KL CLRN3 SRP54 NRSN1 MUSK SCN8A SLC39A10 RACK1 F3 SYTL2 SLCO3A1 SLC35D2 KCNIP2 CACNA1D VAMP2 SLC10A1 MCOLN2 MS4A2 TMEM109 FGF23 GGA1 SLC16A13 YIPF1 SCTR PKD2 SLC35H1 SLC13A5 ABCB9 CHRNA1 ABCD4 SDHC CACFD1 LRRC55 SOAT2 RER1 GJB2 ATP11B SLC29A1 SRP19 KCNH2 ANXA5 TPCN1 SLC6A18 SLC4A4 SLC16A3 PRF1 GPR107 RIC3 VPS26C WASHC1 SCARB1 TMED10 GPR37 PDZD8 ATG2A VAMP3 KCNA1 ARLN RXFP1 DNM1L SLC38A2 GNA11 IPO4 SLC3A2 FLVCR2 CACNA2D2 ADGRL2 CD3E IFNAR1 FFAR4 HVCN1 TMPRSS3 ATG4B STIM2 CATSPER1 PEX12 ANO4 ADGRL4 SLC7A1 SLC41A1 DGAT1 CDC50A CACNA1H GOLGA5 ESYT2 ANO2 GJC1 NTSR1 SLC16A1 TPCN2 AP4M1 PIEZO2 SLC22A2 SLC51A TMEM255A SEC63 DRD2 HLA-DQA1 CLTC CLINT1 SLC45A4 SLC9A4 CLDND1 GLE1 KCNB1 TRPM3 MACO1 SLC18B1 ABCB4 IZUMO4 TMEM176A CSTB GJA4 RBP2 SLC10A5 BSCL2 TRPV3 DUOX1 SLC24A3 NKAIN1 NRP1 CD63 SLC30A7 SLC17A8 HIGD2A ABCA4 ARL6IP5 DNAJB14 KCNJ9 GLMP SON SCN4B GPR160 SLC9A5 BCL2L2 SLC5A10 CTIF FITM2 SLC39A14 TM9SF2 SFXN2 DCSTAMP HMGCR SDCBP SLC30A4 TMEM117 REG3A HTR1B ABCA8 CFTR OSBPL8 ATP13A2 TRPC4 CCNB1 SFXN1 GJB1 KCNH1 IFITM1 PGAP6 RCVRN CLDN7 MYADM TMBIM6 AGRN SLC6A19 SLC17A5 PIEZO1 CHRND LMTK1 SLC71A2 KPNB1 RHBDD2 ABCD2 SCN11A HAS1 LHFPL6 PIRT SLC60A2 SLC16A10 SHISA6 TBC1D5 AP2S1 SLC25A46 MARVELD2 IPO11 CLTB SLC16A14 ANXA2 ADAM17 RHBDD1 SNCG ADGRG2 TMEM150C KDELR1 MCTP2 LPAR4 SLC8A1 KPNA1 GRIP1 TNKS CXCR4 GABBR2 MFSD6L SLC5A4 SLC1A7 SYVN1 POPDC1 SLC22A13 GPR161 PTPRC COX6B2 KCNK5 BST2 SLC2A2 SLC25A40 SLC36A1 SLC2A13 TUSC3 NPPC SLC30A9 GRIN2C ANO1 SLC35E3 CHRNB1 SLC33A1 KCNQ2 KCNT1 SLC25A19 ADORA1 MB SLC29A2 TNPO1 PRND SYNJ2BP UBQLN4 SLC1A1 XPO4 MCUB RTBDN SLC25A36 TM6SF1 TMEM8B ATP6V0A4 SLC2A9 PTPRN2 CLCN2 SLC38A7 IPO13 STOM PXMP2 MCOLN1 IPO5 MCHR1 MMP23B CYSLTR1 ABCA12 SLC35B3 SRC IL2RB SLC5A12 TAP1 IFITM2 NXF1 HBA2 STRIT1 PTGER1 AP4S1 TTYH1 CASR LRRC26 CD247 CALHM5 APH1A KCNQ3 ATP11C SLC38A9 DMXL2 CLTCL1 TAP2 SLC5A1 PLSCR2 CACNB3 ATL1 SLC26A5 CLIC1 DRAM1 TYROBP ICAM1 SLC10A6 KCNS1 VCP SLC12A3 SLC35C1 SLC25A1 SLC25A47 ANO6 DEFB4A ADAM28 CLIC4 TM4SF18 SLC39A13 SLC16A4 VIPR1 CALCRL TMC8 AIG1 MFSD8 RHAG ADAMTS4 CNIH1 TFRC KCNJ16 SLC25A5 KCND3 SLC61A1 SLC9A8 TMEM67 SLCO1C1 MICU1 RETREG1 GNGT2 ADAM12 UPK1B DDX19A ADGRV1 SLN KISS1R AGTR1 SLC67A1 SLC47A1 TMEM187 STX5 GNB2 IL1B HEPACAM OPA1 TRPM6 KCNA5 XKR5 GPBAR1 TMEM170A CAMK2G MPV17 MVP SLC9B2 MYO1C CNNM4 ATG9B NUP153 UCP3 CD2AP NUP43 NOTCH1 SLC17A9 PSEN2 SNX17 KCND2 TSPAN33 TMIE SIDT2 KCNJ2 OSCP1 ATP6V1F FLOT1 MARCHF2 WASHC3 BEST1 CACNG4 MARVELD3 ASTN1 JPH1 CP SLC35A2 PARL AP2A2 LAPTM4B FAIM2 RNASEK TRIAP1 GRIK4 CNIH3 GJC3 SLC35F6 TSPAN3 ATG4D NCBP2 XKR4 COCH SEL1L SLC27A4 SEC61A1 ADIPOR2 GRM2 VEGFC ABCC8 APOO PSAP OPTN COX5B ABCB7 SLC25A12 TMEM59L GRIA3 ATP8A1 SLC25A35 BCAP31 SLC12A5 FABP5 FLVCR1 BEST4 GOT2 FOLR1 SLC26A7 ATP2B4 SLC38A1 SLC38A4 CLN3 VDR GRIN2A SLC35A3 PTH1R ERN1 ATP1B1 SEC13 NPSR1 CASQ1 SNX3 STARD3 MARCHF1 PKD1 VDAC2 DDX19B SVOPL STX4 SLC12A8 SURF4 SLC35G2 SLC22A16 DRAM2 NUP98 SLC39A6 CNNM2 STAB1 NUP35 SIRPB1 SLC7A6 SLC48A1 SDC1 PEX11A LRP2 TMEM106C SLC25A14 SLC22A11 ABCA3 ABCD3 HCAR1 SLC39A11 ABCF3 PACS2 SLC46A1 TMEM97 CLPTM1 SLC25A41 NLGN4X SLC23A3 PNN TMEM41A SGSM3 SORL1 HHAT SLC38A5 DDX3X EMB MTCH1 CYBB ABCC5 SLC35E4 KCND1 OCLN SLC19A2 ESYT1 PEX2 SLC1A3 CACHD1 SLC3A1 AP1G1 IL13RA1 APBA2 DDX39B SLC44A5 CMKLR1 SLC44A1 TMEM126A ADORA2A RHCG SLC16A11 BAK1 EMC8 KCNK15 CATSPER2 SLC35B2 CXCL16 SCAMP2 SLC28A2 AAAS ITGB1 CACNB2 SLC1A2 TEX14 UNC79 SYTL4 VN1R1 SLC25A27 ATG2B TPR CCN3 ATP2A2 SNAP23 GABRB3 EXOC1 NIPA2 IZUMO2 CRBN CYB561 CLDN16 XKRX ITGA7 SLC17A1 SLC35F2 SERINC5 CACNA1A HGSNAT BCL2L1 CACNA2D4 SLC60A1 GGA3 CPT1A OCA2 AQP5 CKAP4 OSBPL5 IFITM3 SLC50A1 MICOS10 KCNG1 SLC26A11 ABCD1 BRI3BP TMBIM4 SLC11A1 PKD2L1 BCL2 SLC22A14 DTNA TMC5 ABCB5 FGFR4 ATP2B1 TM9SF1 ATP6AP1 SLC2A8 NIPAL3 SORCS1 SCARB2 AHSA1 NPIPA1 SLC31A1 RAE1 RPN1 SLC41A3 PROM2 TTYH2 XKR9 ATG101 KCNA3 SLC39A4 SNX27 SYNDIG1 ABHD17A MPC2 FXYD1 NRXN1 GNLY PEX6 SEH1L SLC26A6 TMED1 LRP4 TMEM50B UPK3A SCNN1D ABCA6 NPHS2 PRKAA2 NCBP1 SLC34A3 SDC4 AHCTF1 RBM8A SCNN1B MMP14 SLC18A2 SLC30A6 TM9SF4 SCN2B SLC35B1 TRPC6 HSP90AB1 SLC43A2 VEZT SLC25A16 ATP12A SLC25A29 CLDN15 VANGL1 ROMO1 LAMP2 ATP6V1A MMGT1 IL4R BOK EXOC2 CYBRD1 VMP1 STBD1 ABCB1 ADRA2A SLC52A2 SEC61A2 TRPV6 ABCA10 ADAM10 SLC4A3 TRAM1 GRM1 LRRC8D INSIG1 IZUMO1 ADGRE1 SLC6A17 ABCA9 TMEM165 ADCYAP1R1 TAS1R3 SLC30A2 CLIC6 DPP10 C2CD2L HYOU1 CORIN TMEM132A SLC46A2 ERLEC1 ADIPOQ CCDC93 ATP6V1E1 HCN4 ATP9A GABARAP ATG7 NUP214 SLC12A7 RETNLB CHRNA7 SDHA ERVFRD-1 KCNT2 ABCA2 KCNE5 TMEM134 TMEM106A ABCG8 KCNB2 NPC2 TSPAN14 NPC1 ABCC4 SLC45A3 SLC10A3 SLCO4A1 SLCO2B1 SLC35F1 DERL3 SLCO1A2 HAMP NUP85 RAN SLC25A34 SLC26A8 TMEM94 STX1A BACE2 ATP6V1H AQP8 ITGAL SDHD EMC2 SLC25A42 CMTM1 TOM1 ARV1 PLSCR3 COX7C PLSCR1 ABCA1 AKT1 TTYH3 CLDN4 RTN1 LRRC15 SLC38A10 TRPM4 EMC10 STAC SCN5A SLC24A2 OSTM1 SV2B BCS1L SLC5A5 TMEM179B DERL1 IPO8 MAGI2 HEPHL1 EXOC5 M6PR SLC14A2 LRIG1 EPB41 HEY1 GPR35 SLC25A3 TRPM2 GUCA1B SLC25A4 TMC6 PACC1 ABCG4 TMX2 SRP68 APOL1 SLC26A1 SDF4 AQP12A SLC35A1 TMED7 STX6 MICU2 OSTC CLDN3 GPRC5C SLC6A2 FXYD4 CD4 ATP2C2 UBE2I GPRC6A KLB SLC37A2 BPIFB2 HCN1 STOML3 MMD ATP6V1C1 LTB4R CLDN1 ATG12 SEC61B MFN2 ABCG1 SLC17A7 CNGA1 SLC25A39 SLC22A23 PSEN1 AVPR2 SLC30A5 ATP2C1 SLC25A23 SLC2A3 ACE2 TBC1D4 TRPV1 CACNA1S CLCN4 SLC25A18 COX4I2 CRAT CLDN8 STEAP2 EMC9 SRP14 DEFB1 ATP10D SLC37A1 SLC25A30 PRPH2 OTOP2 SLC12A6 TMCC3 SH3GLB1 INAFM2 CALHM3 KCNN2 SAP18 SLC6A7 SLC22A15 STT3B GLRA2 CNNM1 AQP11 FLNA SLC30A10 SORCS3

Column: mmc5.xlsx-Sheet1-Ensemble; mmc5.xlsx-Sheet1-symbol
Genes (101): NPSR1 SLC22A3 REG3A RAN KCNN4 GPR143 IL1B ATP6V1C2 SLC7A6 FOLR1 TTYH3 STRA6 SLC35D3 SLC38A5 SLC13A3 FGFRL1 SLC22A11 STX1A HSP90AB1 SLC2A1 TMEM255B IL1A CLCN4 TMPRSS3 SLC7A1 CMTM7 TRPM2 SLC11A1 ITGBL1 ABCC2 XKRX NPC1L1 SLC6A14 SLC7A11 IFITM3 CSE1L CDC20 SLC7A5 LAPTM4B SLC35E4 TMEM132A SLC29A1 SLC27A5 JPH1 MFSD12 TFR2 RAE1 GJB3 SLCO1B3 ATG9B SLC17A9 IFITM1 SLCO4A1 CDK1 OXTR NOX4 SPNS2 SLC28A3 AQP9 SLC25A29 SLC3A2 LRRC15 SLC5A6 TMEM41A SLC6A6 CCNB1 EPHB4 KPNA2 CORIN XPOT NUP210 SLC39A10 BACE2 SIGMAR1 EVA1A GRINA XPO5 GSDMA ATP11A CA9 SLC4A11 EIF5A2 SLCO5A1 IPO5 TMEM97 SLC12A2 TRIM72 FXYD5 ADAMTS4 GJB4 SLC2A12 ADAM12 CELSR1 SLC9A7 SLC12A8 SLC11A2 IFITM2 CLDN1 SLC6A20 ZDHHC9 PACC1

Column: mmc6.xlsx-Sheet1-Ensemble; mmc6.xlsx-Sheet1-symbol
Genes (298): TSPAN18 CACNA1H KCNG1 PEX11A STAB1 TMCC3 TRPM4 NGB MAGI2 SLCO4C1 TMEM255A NLGN1 SLC28A2 AQP1 MPEG1 SCN9A CLRN3 S1PR1 HLA-DQA1 SLC35F1 PTH1R DEFB1 B2M TRPM6 POPDC1 SLC16A7 NRXN1 VAMP2 SLC37A2 RETREG1 APBA1 OTOP2 BCL2L11 ARRB1 SNCG SLC46A3 KCNK5 MS4A1 CLIC5 FXYD1 SLC51A SCAMP2 SLC8A2 RIC3 FXYD6 KCNMA1 DTNA XK MFSD6L ATP1A2 CLIC6 SLC23A1 INAFM2 SLC41A2 KCNS3 ITGAL RTN1 SLC39A5 ABCA9 NR1H4 PRKCB SLC4A10 SLC38A4 SLC49A3 SLC9A2 SCN2B SLC60A1 FLNA XKR4 TRPA1 CYBRD1 SLC23A3 CD36 AGTR1 ANO5 CLIC2 MB KCNJ12 CLCA1 STIM1 P2RX4 STEAP4 AKAP5 SLC17A8 CHP1 SLC17A4 KCNA3 SLC30A4 CMKLR1 COX7A1 TMEM59 ABCD3 PTPRC SCNN1A SLC7A14 SLC2A4 SLC35G1 CLDN5 SLC4A4 CRAT SCNN1G CNNM4 SLC9A9 LYVE1 CACFD1 FGFR1 BEST2 SLC44A4 SLC5A11 HBA2 CHRNA1 IL2RB FFAR4 KCNAB1 CNGA1 CALB2 ABCG2 NPR1 NR5A2 TSPAN7 JPH2 PLSCR4 ADAM28 SCN4B ADGRB3 STBD1 MS4A2 KCNK3 SLC9A3 KL SIDT2 CLCN2 TMEM59L DERL3 CROT TMEM25 ABCA8 MPC1 CD53 SLC5A7 PLN WASHC2C P2RY1 TMEM179 ITPR1 PGR ATL1 GABARAP SLCO2A1 SV2B SLC13A2 SLC3A1 STOM ADIPOQ SLC16A9 CACNB2 CD4 FLVCR2 SLC15A1 CLDN23 HVCN1 SLC26A3 SLC26A2 SLC22A5 ITGA7 VPS35L CAV1 TRPV3 SLC17A7 TM6SF2 ANO7 ABCB1 TMEM47 ABCA6 FLNC KCNB1 CNNM2 RETNLB PROM2 SPPL2A ATP8A1 CACNA2D1 CPT1A KCNN3 BCL2 ADGRL3 FXYD3 KCNMB1 ASTN1 SLC25A20 FGF2 P2RY12 TMEM120A FLNB HBB MRGPRF CDC50B ATP2B4 SLC25A42 IRAG2 BDKRB2 SLC7A2 ANK2 SLC30A10 DPP6 NLGN4X SIDT1 ANO10 PXMP2 ATP8B1 CLDN7 SNAP25 F2RL1 MEP1B SLC25A34 VDR SLC2A13 SYP MCOLN2 SLC22A23 SLC1A1 SLC2A5 DPP10 ADRB2 GPER1 SCAMP5 CYSLTR1 ABCA5 KCND3 CD3E AQP7 AQP8 SLC36A1 SCNN1B CNTN2 VIPR1 CLDN8 GAP43 ENTREP2 S100B PIRT BEST4 GABRB3 MUSK KLB CNR1 ADCYAP1R1 SLC22A17 SLC51B SLC25A23 ADAMTS1 CLCA4 SYTL2 PEX26 CD14 TMEM63C SVOPL GNA11 ERLN ABCA1 SDHD PRKAA2 ADGRL2 SHISA9 MARVELD3 CYGB MS4A10 SLC8A1 SNCA SCN11A NPTX1 SORCS1 CP KCNIP4 ATP2B1 SLC9A1 DMD SLC20A1 ABCB11 SLC6A19 SLC6A8 NHERF1 PMP22 TUSC3 PNOC SLC6A9 TMPRSS2 SUN2 ATP13A4 PAQR8 ADRA2A BSG CNGA3 IL1R1 SLC35D1 ATP6V0D1 GRIK5 PENK

Column: mmc7.xlsx-Novel_Reported_Genes_in_CRC-ACO
Genes (10): HBA2 CNNM2 SCNN1G PIRT CNTN2 ANK2 SLC8A1 KCNG1 SHISA9 SIDT1

Column: mmc7.xlsx-Novel_Reported_Genes_in_CRC-CUK
Genes (8): SLC28A2 PIRT ADGRL2 ARRB1 CDC20 SLC23A1 SLC30A4 TRPM4

Column: mmc7.xlsx-Novel_Reported_Genes_in_CRC-FOA
Genes (6): ADRB2 TSPAN18 CLRN3 TMEM59 NGB SLCO4C1

Column: mmc7.xlsx-Novel_Reported_Genes_in_CRC-GA
Genes (10): SLC17A9 ADRB2 JPH2 REG3A SCNN1G SLC15A1 TTYH3 SLCO4C1 CLCA1 SLC25A23

Column: mmc7.xlsx-Novel_Reported_Genes_in_CRC-HTS
Genes (8): SORCS1 SLC9A3 TRPV3 ADGRB3 MS4A1 TMEM59 XKRX GPER1

Column: mmc7.xlsx-Novel_Reported_Genes_in_CRC-ICA
Genes (10): SLC9A7 KCNMB1 REG3A CYGB CLDN23 SLC15A1 FXYD6 SUN2 MEP1B GJB3

Column: mmc7.xlsx-Novel_Reported_Genes_in_CRC-LA
Genes (10): SLC9A3 NLGN1 CLCN2 ATG9B SLC35G1 MAGI2 STRA6 FLNB SLC26A3 SYP

Column: mmc7.xlsx-Novel_Reported_Genes_in_CRC-LCA
Genes (8): KPNA2 MEP1B SLC35D1 CLCN4 RIC3 CLIC5 SLC44A4 SLC6A8

Column: mmc7.xlsx-Novel_Reported_Genes_in_CRC-PSO
Genes (10): SLCO1B3 NPSR1 NLGN4X JPH1 HBB SLC22A11 TRPA1 SCAMP2 SLC12A8 SLC17A9

Column: mmc7.xlsx-Novel_Reported_Genes_in_CRC-WCC
Genes (8): IFITM2 KCND3 SLC11A2 NR1H4 ANO7 SLC38A4 ABCA9 STX1A
